Paper: PMC6326985
Gene lists read by software from the paper's tables and supplementary files (Rummagene). Names were converted to human gene symbols, whatever the organism studied; row order is not kept.

Column: 10545_2018_240_MOESM2_ESM.xlsx-Supplementary_Table_2-Gene_Name
Caption: Interestingly, of all 60 disorders, only eight did not cause neurological symptoms (Supplementary Table **2**)  (XLSX 18 kb)
Genes (57): RPS14, TUBA4A, CACNG2, TUBB3, GRIP1, CCT5, DNM2, ALDOA, GNAI2, RPS23, SLC2A3, APC, RPL26, TPI1, YWHAE, MYO5A, NECAP1, ACTB, GNB4, CSNK2A1, RPL11, GNB5, CTNNB1, RPL18, GRIA3, ACTG1, CAMK2A, RPS28, MYH9, GNAO1, GRIA4, CTBP1, RPS29, RPL35A, RPS10, PRKACA, TUBB2A, RPS19, GNAI3, TUBA8, WNT5A, PRKCG, TUBB2B, PIP5K1C, VAMP7, CAMK2B, SLC2A1, PFKM, RGS9, GNB3, YWHAG, RPL21, RPL5, MYO6, AP2S1, HK1, PPP2R1A
